Paper: PMC6739370
Source: Rummagene, which extracts columns of genes from supplementary tables. Genes are given as human symbols even where the study used another organism, and not in the table's order.

Column: 41467_2019_11576_MOESM5_ESM.xlsx-Tabelle1-Unnamed_5
Caption: associated with UACR with p < 5 × 10−8 (Methods; Fig. 1, Supplementary Data **3**)  Supplementary Data 3
Genes (50): ABI2, ACOXL, AHR, ARL15, AUTS2, CACNA1S, CASZ1, CCHCR1, CHD7, COL4A4, COMMD4, CPS1, CUBN, CWC27, CYP1A1, CYP26A1, DNAJC1, EDEM3, FBXL20, FOXD2, FRS2, GATM, HNRNPUL1, HPN, ICA1L, KCNK5, LRMDA, MYL3, NR3C2, NUMA1, OAF, PRKCI, PRRC2C, RASIP1, SBF2, SHROOM3, SLC22A4, SNX17, ST8SIA6, STAB1, STC1, TCF4, TM9SF4, TRIB1, TRIM46, TYRO3, USP3, WIPF3, ZBTB10, ZFP36L1

Column: 41467_2019_11576_MOESM14_ESM.xlsx-Tabelle1-Unnamed_3
Caption: sets at CUBN and one at PRKCI consisted of a single SNP (Supplementary Data **12**)  Supplementary Data 12
Genes (12): AHR, CPS1, CUBN, CYP1A1, CYP26A1, EDEM3, HNRNPUL1, NR3C2, NUMA1, PRKCI, SNX17, WIPF3

Column: 41467_2019_11576_MOESM13_ESM.xlsx-Tabelle1-Unnamed_4
Caption: loci in EA (Methods, Supplementary Data 5), we identified 63 independent SNPs (Supplementary Data **11**)  Supplementary Data 11
Genes (50): ACOXL, AHR, ARL15, AUTS2, BAHCC1, CACNA1S, CASZ1, CCHCR1, CCT2, CHD7, COL4A4, CPS1, CUBN, CWC27, CYP1A1, CYP26A1, DNAJC1, EDEM3, FBXL20, FOXD2, FUT1, GATM, HNRNPUL1, ICA1L, KCNK5, KRTCAP2, LRMDA, MYL3, NMU, NR3C2, NUMA1, OAF, POR, PRKCI, PRRC2C, SBF2, SF3A1, SHROOM3, SLC22A4, SNX17, STAB1, STC1, TCF4, TRIB1, TYRO3, USP3, WIPF3, ZBTB10, ZFP36L1, ZNF362

Column: 41467_2019_Article_11576.nxml--Brief_summary_of_literature_and_gene_function
Caption: shared underlying variant (Fig. 6). These represent candidate causal genes for further investigation (Table **1**)  Evidence for candidate causal genes at UACR-associated variantsPRKCITGFB1WIPF3PTH1RCYP2S1MUC1OAFSRD5A3CCDC157
Genes (5): CYP2S1, MUC1, PRKCI, PTH1R, TGFB1

Column: 41467_2019_11576_MOESM15_ESM.xlsx-Tabelle1-Unnamed_3
Caption: plasma levels of 53 unique proteins, for a total of 56 associations (Supplementary Data **13**)  Supplementary Data 13
Genes (16): CCHCR1, CPS1, DNAJC1, FOXD2, FUT1, GATM, HNRNPUL1, KCNK5, KRTCAP2, OAF, POR, SBF2, SNX17, STAB1, TRIB1, ZBTB10

Column: 41467_2019_11576_MOESM7_ESM.xlsx-Tabelle1-Unnamed_5
Caption: First, we conducted ancestry-specific meta-analyses for EA (n = **5**)  Supplementary Data 5
Genes (49): ABI2, ACOXL, AHR, ARL15, AUTS2, CACNA1S, CASZ1, CCHCR1, CCT2, CHD7, COL4A4, COMMD4, CPS1, CUBN, CWC27, CYP1A1, CYP26A1, DNAJC1, EDEM3, FBXL20, FOXD2, FUT1, GATM, HNRNPUL1, HPN, ICA1L, KCNK5, KRTCAP2, LRMDA, MYL3, NR3C2, NUMA1, OAF, PRKCI, PRRC2C, SBF2, SHROOM3, SLC22A4, SNX17, ST8SIA6, STAB1, STC1, TCF4, TRIB1, TYRO3, USP3, WIPF3, ZBTB10, ZFP36L1

Column: 41467_2019_11576_MOESM18_ESM.xlsx-Figure_1-Unnamed_27; 41467_2019_11576_MOESM18_ESM.xlsx-Figure_2-Unnamed_29
Caption: available on the CKDGen Consortium website [https://ckdgen.imbi.uni-freiburg.de/]. The source data underlying Figs. 1, 2, 5–**8**  Source Data file
Genes (53): ABI2, ACOXL, AHR, ARL15, AUTS2, CACNA1S, CASZ1, CCHCR1, CHD7, COL4A4, COMMD4, CPS1, CUBN, CWC27, CYP1A1, CYP26A1, DNAJC1, DPEP1, EDEM3, FBXL20, FOXD2, FRS2, GATM, HLA-DRB1, HNRNPUL1, HPN, ICA1L, KCNK5, LRMDA, MYL3, NR3C2, NUMA1, OAF, PRKCI, PRRC2C, RASIP1, SBF2, SHROOM3, SLC22A4, SNX17, ST8SIA6, STAB1, STC1, TCF4, TM9SF4, TRIB1, TRIM46, TSPAN9, TYRO3, USP3, WIPF3, ZBTB10, ZFP36L1

Column: 41467_2019_11576_MOESM18_ESM.xlsx-Figure_6_S8-Unnamed_3
Caption: available on the CKDGen Consortium website [https://ckdgen.imbi.uni-freiburg.de/]. The source data underlying Figs. 1, 2, 5–**8**  Source Data file
Genes (54): ABI2, ACOXL, AHR, ARL15, AUTS2, BAHCC1, CACNA1S, CASZ1, CCHCR1, CCT2, CHD7, COL4A4, COMMD4, CPS1, CUBN, CWC27, CYP1A1, CYP26A1, DNAJC1, EDEM3, FBXL20, FOXD2, FUT1, GATM, HNRNPUL1, HPN, ICA1L, KCNK5, KRTCAP2, LRMDA, MYL3, NMU, NR3C2, NUMA1, OAF, POR, PRKCI, PRRC2C, SBF2, SF3A1, SHROOM3, SLC22A4, SNX17, ST8SIA6, STAB1, STC1, TCF4, TRIB1, TYRO3, USP3, WIPF3, ZBTB10, ZFP36L1, ZNF362

Column: 41467_2019_11576_MOESM18_ESM.xlsx-Figure_6_S8-Unnamed_7
Caption: available on the CKDGen Consortium website [https://ckdgen.imbi.uni-freiburg.de/]. The source data underlying Figs. 1, 2, 5–**8**  Source Data file
Genes (1548): A3GALT2, AARS2, AASDH, ABCC10, ABCF1, ABCG4, ABHD1, ABHD14A, ABHD14B, ABHD16A, ABI2, ABR, ACADL, ACOXL, ACSL6, ACTG1, ACTMAP, ACTN1, ACTRT3, ACY1, ADAM15, ADAM28, ADAM7, ADAMDEC1, ADAMTS6, ADAR, ADGRF3, ADM, ADM5, AFF4, AFG2B, AGBL5, AGER, AGFG1, AGPAT1, AGR2, AGR3, AGTRAP, AHR, AIF1, AK2, AKT2, ALAS1, ALDH16A1, ALKBH6, ALS2, ALS2CL, ALYREF, AMPD3, ANAPC1, ANAPC11, ANAPC15, ANGPTL7, ANKMY2, AP1B1, AP2A1, APH1B, APLP1, APOBEC4, APOM, AQP10, ARAP1, ARHGAP10, ARHGAP33, ARHGDIA, ARHGEF1, ARHGEF12, ARHGEF2, ARID3B, ARL15, ARL16, ARL5C, ARL8A, ARL9, ARMC3, ARPC5, ART3, ASCC2, ASCL5, ASH1L, ASPH, ASPSCR1, ASXL1, ATAT1, ATF6B, ATG16L2, ATOH8, ATP1A3, ATP4A, ATP6V1G2, ATP8B2, ATPAF1, ATRAID, AUTS2, AXL, AZIN2, B2M, B3GNT8, B9D2, BABAM2, BAG6, BAIAP2, BAP1, BAX, BBOX1, BCAT2, BCKDHA, BCL2L1, BCL2L11, BCL2L12, BDNF, BEST3, BGLAP, BHLHA9, BICRAL, BLOC1S6, BLVRB, BMI1, BMPR2, BPIFA1, BPIFA2, BPIFA3, BPIFB1, BPIFB2, BPIFB3, BPIFB4, BPIFB6, BSDC1, BSPH1, BTBD9, BUB1, BZW2, C15orf62, C19orf47, C19orf73, C1QL3, C1QTNF5, C1orf105, C1orf167, C1orf21, C1orf94, C2, C20orf203, C2CD2L, C2orf68, C4A, C4B, C6orf136, C6orf15, C6orf47, CA11, CA12, CA8, CABP5, CABP7, CACNA1D, CACNA1S, CACNB1, CACNB2, CAD, CAMSAP2, CAPG, CAPN11, CAPN3, CAPNS1, CARD8, CARF, CASC3, CASTOR1, CASZ1, CBL, CBX3, CCDC12, CCDC121, CCDC137, CCDC157, CCDC158, CCDC177, CCDC28B, CCDC32, CCDC33, CCDC34, CCDC57, CCDC68, CCDC97, CCHCR1, CCL20, CCL24, CCL26, CCM2L, CCNG2, CCNI, CCNI2, CCNP, CCR1, CCR2, CCR3, CCR5, CCR9, CCRL2, CCT2, CD22, CD276, CD28, CD37, CD7, CD79A, CDC42SE2, CDC5L, CDC6, CDK12, CDK15, CDKL2, CDSN, CEACAM21, CEACAM3, CEACAM4, CEACAM5, CEACAM6, CEACAM7, CENPA, CENPK, CENPS, CENPX, CEP131, CEP135, CEP55, CFAP141, CFB, CGB1, CGB2, CGB3, CGB5, CGB7, CGB8, CGREF1, CHAC1, CHD7, CHMP3, CHMP6, CHMP7, CHP1, CHRNB2, CIAO2A, CIB4, CIC, CIMAP1C, CIMIP2C, CIROZ, CKS1B, CLCN6, CLDN11, CLIC1, CLIP3, CLK2, CLK3, CLOCK, CLPB, CLSTN1, CLUH, CLVS1, CMPK1, CNFN, CNOT2, CNPY3, COL4A3, COL4A4, COLGALT2, COMMD3, COMMD4, COMMD7, COMTD1, COQ8B, CORT, COX4I2, COX5A, COX6B1, COX7A1, COXFA4L3, CPEB3, CPLX3, CPM, CPS1, CPSF6, CPT1C, CPVL, CRACD, CREB5, CRHR2, CRIP3, CRIPTO, CRK, CRPPA, CRX, CSF2, CSF3, CSK, CSMD2, CSNK1D, CSNK1G1, CSNK2A3, CSNK2B, CSPG4, CSPG5, CSRP1, CTDSPL2, CTLA4, CTNNBIP1, CTR9, CUBN, CUL7, CUL9, CWC27, CXCL10, CXCL11, CXCL13, CXCL9, CXCR6, CYBC1, CYP11A1, CYP1A1, CYP1A2, CYP20A1, CYP21A2, CYP26A1, CYP26C1, CYP2A13, CYP2A6, CYP2A7, CYP2B6, CYP2F1, CYP2S1, CYP4A11, CYP4A22, CYP4B1, CYP4X1, CYP4Z1, CYTH2, DAAM2, DAP3, DAPK2, DAW1, DBP, DCAF1, DCAF5, DCDC2B, DCST1, DCST2, DCXR, DDAH2, DDR1, DDX39B, DDX59, DEDD2, DEFB108B, DEFB118, DEFB119, DEFB121, DEFB123, DEFB124, DENND5A, DFFA, DHCR7, DHDH, DHX16, DHX30, DISP3, DKKL1, DLK2, DLL4, DMAC2, DMBX1, DMKN, DMRTC2, DNAH1, DNAH6, DNAH8, DNAJC1, DNAJC17, DNAJC5G, DNM3, DNMT3B, DNPH1, DPAGT1, DPH1, DPM3, DPYSL5, DRAXIN, DRC1, DRC12, DRC5, DRG1, DTX2, DUOX1, DUOX2, DUOXA1, DUOXA2, DUS1L, DUSP15, DUSP18, DUSP29, DUSP7, DXO, DYNAP, EBLN1, EDC3, EDEM3, EDNRA, EFCAB14, EFCAB8, EFNA1, EFNA3, EFNA4, EGFL8, EGLN2, EHD2, EHD4, EHMT2, EIF2B4, EIF3I, EIF3J, EIF4G2, EIF5A2, ELF3, ELMOD3, ELP6, ELSPBP1, EMILIN1, EMP3, ENDOV, ENTPD4, ENTREP3, ERBB2, ERBIN, ERF, ERFL, ERH, ERICH4, ESM1, ETFA, ETV2, EVX1, EWSR1, EXD1, EXD2, EXOC1, EXOC1L, EXOC6, EXOSC10, EXOSC5, FAAP100, FABP12, FABP4, FABP5, FABP9, FAM117B, FAM167B, FAM187B, FAM219B, FAM229A, FAM47E, FASN, FBLN7, FBXL20, FBXL22, FBXO2, FBXO22, FBXO44, FBXO47, FBXO6, FCGRT, FDPS, FFAR1, FFAR2, FFAR3, FFAR4, FGF21, FIBIN, FKBP14, FKBPL, FLAD1, FLOT1, FLT3LG, FMO1, FMO2, FMO3, FMO4, FNDC4, FNDC5, FNIP1, FOLR1, FOLR2, FOLR3, FOSL2, FOXD2, FOXE3, FOXK2, FOXS1, FRA10AC1, FRS2, FSCN2, FST, FTL, FUT1, FUT2, FUZ, FXYD1, FXYD3, FXYD5, FXYD7, FYCO1, FZD7, G3BP2, GAL3ST1, GALNT16, GALNT17, GANC, GAPDHS, GARRE1, GARS1, GAS2L1, GATM, GBA1, GCGR, GCHFR, GCKR, GDF9, GEMIN4, GFY, GGCT, GGCX, GJD3, GLO1, GLOD4, GLP1R, GLT8D1, GLYCTK, GNL1, GNL3, GNLY, GNMT, GOLGA6A, GOLGA6C, GOLGA6D, GOLM2, GON4L, GORAB, GPANK1, GPI, GPN1, GPR160, GPR25, GPR37L1, GPR42, GPR62, GPS1, GPSM3, GRAMD1A, GRB7, GRIK4, GRIK5, GRIN2D, GRM2, GRWD1, GSDMA, GSDMB, GSK3A, GTF2H4, GTF3C2, GTPBP2, GYS1, GZMK, H2AX, HACD1, HAMP, HAUS2, HAUS5, HAX1, HCK, HCN3, HCST, HDAC1, HDAC9, HERC1, HEXD, HEY1, HGS, HHEX, HIBADH, HIC1, HINFP, HIP1, HIPK4, HLA-B, HLA-C, HLA-E, HM13, HMCN1, HMGB4, HNRNPA2B1, HNRNPUL1, HOPX, HORMAD2, HOXA1, HOXA10, HOXA11, HOXA13, HOXA2, HOXA3, HOXA4, HOXA5, HOXA6, HOXA7, HOXA9, HPCA, HPN, HRC, HSD17B14, HSP90AB1, HSPA1A, HSPA1B, HSPA1L, HSPA4, HSPB1, HSPB3, HSPB6, HTR1A, ICA1L, ICOS, ID1, IDE, IER3, IFT172, IGFLR1, IGFN1, IKZF3, IL13, IL18BP, IL3, IL4, IL5, IL6R, IMMT, IMP3, INAVA, INMT, INO80, INPP5J, INPP5K, INPPL1, INSYN1, IPO7, IPO9, IQCC, IQCF1, IQCF2, IQCF3, IQCF5, IQCF6, IRAG1, IRF1, IRF3, IRS1, ISL2, ISLR, ISLR2, ITGA2, ITIH1, ITIH3, ITIH4, ITPKA, ITPKC, IVNS1ABP, IZUMO1, JAZF1, JMJD7, KANSL1L, KASH5, KCMF1, KCNA7, KCNJ14, KCNK16, KCNK17, KCNK3, KCNK5, KCNMB4, KCNN3, KDELR1, KDM3A, KDR, KHDC4, KHK, KIAA2012, KIF11, KIF14, KIF18A, KIF1B, KIF21B, KIF3A, KIF3B, KIF6, KIF9, KIRREL2, KIT, KLC4, KLHDC3, KLHL18, KMT2B, KNCN, KNL1, KRTAP5-10, KRTAP5-11, KRTAP5-7, KRTAP5-8, KRTAP5-9, KRTCAP2, KRTCAP3, KRTDAP, LACTB, LAD1, LAMTOR1, LAMTOR2, LANCL1, LASP1, LASP1NB, LCK, LEAP2, LENEP, LGI1, LGI4, LGR4, LHB, LIF, LIG1, LIMK2, LIN37, LIN7B, LIN7C, LMAN1L, LMNA, LMOD1, LMTK1, LMTK3, LOXL1, LOXL2, LRATD2, LRFN3, LRMDA, LRRC10, LRRC2, LRRC31, LRRC34, LRRC3C, LRRC45, LRRC51, LRRC57, LRRC72, LRRC73, LRRIQ4, LSM14A, LSM2, LSR, LST1, LTA, LTAP1, LTB, LTBP4, LTF, LTK, LY6G5B, LY6G5C, LY6G6C, LY6G6D, LY6G6F, LYVE1, LYZ, LZIC, LZTFL1, MAD2L1BP, MAD2L2, MAFG, MAG, MALL, MAMSTR, MAN2C1, MAPKBP1, MAPRE1, MAPRE3, MARCHF5, MARCKSL1, MASP2, MAT2A, MCAM, MCCD1, MCRIP1, MCTS2, MDC1, MDH2, MDM2, MEA1, MECOM, MED1, MED24, MED25, MEGF8, MEIKIN, MERTK, METTL13, METTL15, METTL16, MEX3A, MFF, MFRP, MGA, MIA, MICA, MICB, MIEN1, MINDY3, MINDY4, MKNK1, MLLT10, MNT, MOB3C, MOCS1, MOCS2, MORC2, MPI, MPIG6B, MPV17, MRM3, MROH9, MRPL12, MRPL14, MRPL2, MRPL33, MRPL35, MRPS18A, MRPS18B, MRPS28, MSH5, MSL1, MSTO1, MTFP1, MTHFR, MTLN, MTMR3, MTOR, MTSS1, MTURN, MTX1, MUC1, MUC15, MUC21, MUC22, MUCL3, MUSTN1, MYADML2, MYL1, MYL3, MYLK2, MYMX, MYNN, MYO1C, MYOC, MYOF, MYRFL, NAAA, NADSYN1, NARF, NAV1, NBEAL1, NBEAL2, NCR3, NDUFAF1, NDUFAF8, NDUFB9, NDUFS4, NEBL, NECTIN1, NEFH, NEFM, NEIL1, NEK4, NELFE, NEU1, NEUROD2, NF2, NFE2L3, NFKBID, NFKBIE, NFKBIL1, NHERF4, NHSL3, NIBAN1, NIPSNAP1, NISCH, NKX2-6, NKX3-1, NLN, NLRX1, NMNAT1, NMU, NOD1, NOL4L, NOP53, NOP58, NOSIP, NOTCH4, NOTUM, NPB, NPHP1, NPHS1, NPLOC4, NPTN, NPTX1, NR1D1, NR3C2, NR5A2, NRBP1, NRG4, NRM, NSMCE2, NT5DC2, NTF4, NTN5, NUCB1, NUMA1, NUMBL, NUP107, NUP210L, NUP54, NUSAP1, NXN, OAF, ODAD1, ODAPH, OGFOD3, OIP5, ORMDL3, OSBP2, OSM, OST4, OTOF, OVCA2, OVOL3, OXLD1, P4HA2, P4HB, PAFAH1B1, PAFAH1B3, PAG1, PAICS, PAQR6, PARP3, PATL2, PATZ1, PBRM1, PBX2, PBXIP1, PCBP4, PCLAF, PCYT2, PDCD2L, PDCL2, PDE2A, PDE6C, PDE6G, PDLIM4, PDRG1, PDZK1IP1, PEBP4, PES1, PEX14, PEX39, PEX6, PGAP3, PGD, PHC2, PHC3, PHF7, PHLDA3, PHOX2A, PIGC, PIH1D1, PIK3CD, PIK3IP1, PIP4K2A, PITPNA, PKLR, PKP1, PLA2G3, PLA2G4B, PLA2G4C, PLA2G4D, PLA2G4E, PLA2G4F, PLAGL2, PLB1, PLCE1, PLD3, PLEKHA4, PLEKHA8, PLEKHD1, PLXDC1, PMF1, PML, PMP2, PMVK, PNMT, POC1A, POFUT1, POLH, POLR1A, POLR1C, POLR1H, POLR2I, POMZP3, POR, POU2F2, POU2F3, POU5F1, PPAT, PPCDC, PPEF2, PPFIA3, PPIB, PPM1G, PPM1M, PPP1R10, PPP1R11, PPP1R14D, PPP1R15A, PPP1R18, PPP1R1B, PPP1R27, PPP2R5D, PPT2, PPWD1, PREB, PRKCD, PRKCI, PRMT1, PRMT2IP, PRMT9, PRODH2, PROSER3, PRPF8, PRPS1L1, PRR12, PRR15, PRR19, PRR3, PRR30, PRRC2A, PRRC2C, PRRG2, PRRT1, PRRX1, PRX, PSENEN, PSMD3, PSORS1C1, PSORS1C2, PTCD3, PTCRA, PTER, PTH1R, PTH2, PTK7, PTPN23, PTPN9, PTPRB, PVALEF, PYCR1, PYGO2, R3HCC1, RAB25, RAB27B, RAB2A, RAB3IP, RAB4B, RAB8B, RABAC1, RAC3, RAD50, RAD51, RAD51B, RAD54L2, RAP1B, RAP1GAP2, RAPGEF6, RAPGEFL1, RAPH1, RARA, RASIP1, RASL10A, RBBP4, RBKS, RBM42, RBP4, RBP7, RCHY1, RCN3, RDH11, RDH12, REEP1, REM1, RETSAT, RFNG, RFPL1, RFT1, RGL1, RGPD6, RGS7BP, RHBDD1, RHBDD2, RHBDD3, RHOBTB2, RHOV, RILP, RIT1, RMDN3, RNF103, RNF121, RNF139, RNF141, RNF180, RNF181, RNF185, RNF19B, RNF2, RNF215, RNF26, RNF39, RNF5, RNPEP, RPA1, RPAP1, RPE, RPL13A, RPL18, RPL19, RPL22L1, RPL23, RPL29, RPL7L1, RPP21, RPP25, RPS11, RPS19, RPS27L, RPTOR, RPUSD2, RRAS, RRP36, RRP9, RSPH9, RSU1, RTF1, RTN4RL1, RTP3, RUSC1, RUVBL2, RXFP4, S100PBP, SACK1E, SAMD7, SAMD8, SAPCD1, SAXO3, SAYSD1, SBF2, SBSN, SCAF1, SCAMP2, SCAMP3, SCAMP5, SCAP, SCARB2, SCARF1, SCGB2B2, SCN1B, SCRN1, SDAD1, SDHAF1, SEC14L2, SEC14L3, SEC14L4, SEC14L6, SEC62, SECTM1, SELENOI, SELENOM, SELENOW, SEMA3G, SEMA4A, SEMA7A, SEPTIN11, SEPTIN8, SERPINF1, SERPINF2, SERTAD1, SERTAD3, SETD2, SF3A1, SFMBT1, SFTA2, SFTPB, SGSM2, SGTB, SH2D6, SHANK2, SHC1, SHE, SHF, SHISA4, SHISAL2B, SHKBP1, SHLD3, SHROOM1, SHROOM3, SIN3A, SIRT7, SKAP2, SKIC2, SKIDA1, SKIL, SLC10A1, SLC16A3, SLC17A7, SLC19A3, SLC22A4, SLC22A5, SLC22A7, SLC25A10, SLC25A37, SLC25A44, SLC28A2, SLC29A1, SLC2A2, SLC30A3, SLC30A4, SLC35B2, SLC35E3, SLC35E4, SLC35F6, SLC35G1, SLC38A10, SLC39A12, SLC39A9, SLC43A2, SLC44A4, SLC4A1AP, SLC50A1, SLC5A12, SLC5A6, SLC5A9, SLC6A16, SLC6A20, SLC7A14, SMARCC1, SMG6, SMOC1, SMTN, SMYD4, SNAP23, SNRNP70, SNRPA, SNUPN, SNX1, SNX10, SNX13, SNX17, SNX18, SNX22, SNX33, SORD, SOSTDC1, SOWAHA, SOWAHB, SPACA4, SPAG6, SPATA31H1, SPATA6, SPATS1, SPCS1, SPDYE16, SPDYE17, SPDYE18, SPDYE5, SPG11, SPHK2, SPINT1, SPMAP2L, SPTBN4, SPTBN5, SQLE, SQOR, SRD5A3, SREK1IP1, SRF, SRM, SRP72, SRR, SRRM3, SRSF5, SSC4D, SSR2, ST3GAL5, ST8SIA6, STAB1, STAC2, STAM, STARD10, STARD3, STARD9, STBD1, STC1, STIL, STIMATE, STMN2, STOML1, STRA6, STYXL1, SUCLG1, SUCO, SULT2A1, SULT2B1, SUMO1, SUN5, SUPT7L, SUSD6, SWAP70, SWT1, SYNC, SYNE4, SYNGR4, SYT11, TAL1, TARDBP, TATDN1, TAX1BP1, TBC1D10A, TBC1D21, TBCB, TBCEL, TCAP, TCF19, TCF23, TCF4, TCF7L1, TCN2, TDRD10, TEAD2, TECTA, TEPSIN, TERB2, TEX19, TEX264, TEX38, TGFB1, TGOLN2, THAP6, THAP8, THBS3, THOC5, THRA, THY1, TIMM17A, TIMM22, TJAP1, TKT, TLCD2, TLCD3A, TLCD5, TLR9, TM4SF20, TM9SF4, TMEM120A, TMEM143, TMEM145, TMEM147, TMEM150A, TMEM151B, TMEM165, TMEM184C, TMEM214, TMEM234, TMEM236, TMEM266, TMEM41B, TMEM54, TMEM63B, TMEM65, TMEM87A, TMEM87B, TMEM9, TMEM91, TMIE, TMSB10, TNF, TNFRSF10A, TNFRSF10B, TNFRSF10C, TNFRSF10D, TNNC1, TNNI1, TNNT2, TNXB, TPD52, TPM1, TPM3, TPRX1, TPRX2, TPX2, TRABD2A, TRABD2B, TRAPPC13, TRARG1, TRDMT1, TRIB1, TRIM10, TRIM15, TRIM23, TRIM26, TRIM29, TRIM31, TRIM39, TRIM40, TRIM46, TRIM54, TRIM62, TRIM69, TRIM73, TRIP4, TRMT1L, TRPM4, TSEN15, TSKS, TSLIG1, TSPAN10, TSPAN13, TSR1, TSSK3, TTBK1, TTC9B, TTLL9, TUBB, TUG1, TULP2, TWF2, TXNL1, TYRO3, TYROBP, TYW2, U2AF1L4, UBA2, UBAP2L, UBE2Q1, UBE2Q2, UBE4B, UBIAD1, UBL7, UBQLN4, UCN, ULK3, UNC80, UPK1A, UPK3B, UQCC5, UQCR10, UQCRQ, USF2, USO1, USP2, USP3, USP39, UTS2R, VAMP4, VAMP5, VAMP8, VARS1, VARS2, VDAC2, VEGFA, VIM, VPS18, VPS39, VPS53, VWA7, WASHC5, WDR12, WDR62, WDR7, WDR81, WDR82, WEE1, WHR1, WIPF2, WIPF3, WTIP, XCR1, XKR7, XNDC1N, XPO5, YARS1, YEATS4, YIPF3, YWHAE, YWHAG, YY1AP1, ZBED5, ZBTB10, ZBTB12, ZBTB32, ZBTB7B, ZBTB8A, ZBTB8B, ZCCHC10, ZFP36L1, ZFYVE19, ZFYVE26, ZMAT5, ZNF106, ZNF114, ZNF143, ZNF181, ZNF281, ZNF30, ZNF302, ZNF318, ZNF362, ZNF503, ZNF512, ZNF513, ZNF526, ZNF572, ZNF574, ZNF599, ZNF609, ZNF704, ZNF792, ZNRF2, ZP3, ZPBP2, ZSCAN20, ZSWIM9

Column: 41467_2019_11576_MOESM18_ESM.xlsx-Figure_6_S8-Unnamed_15
Caption: available on the CKDGen Consortium website [https://ckdgen.imbi.uni-freiburg.de/]. The source data underlying Figs. 1, 2, 5–**8**  Source Data file
Genes (1551): A3GALT2, AARS2, AASDH, ABCC10, ABCF1, ABCG4, ABHD1, ABHD14A, ABHD14B, ABHD16A, ABI2, ABR, ACADL, ACOXL, ACSL6, ACTG1, ACTMAP, ACTN1, ACTRT3, ACY1, ADAM15, ADAM28, ADAM7, ADAMDEC1, ADAMTS6, ADAR, ADGRF3, ADM, ADM5, AFF4, AFG2B, AGBL5, AGER, AGFG1, AGPAT1, AGR2, AGR3, AGTRAP, AHR, AIF1, AK2, AKT2, ALAS1, ALDH16A1, ALKBH6, ALS2, ALS2CL, ALYREF, AMPD3, ANAPC1, ANAPC11, ANAPC15, ANGPTL7, ANKMY2, AP1B1, AP2A1, APH1B, APLP1, APOBEC4, APOM, AQP10, ARAP1, ARHGAP10, ARHGAP23, ARHGAP33, ARHGDIA, ARHGEF1, ARHGEF12, ARHGEF2, ARID3B, ARL15, ARL16, ARL5C, ARL8A, ARL9, ARMC3, ARPC5, ART3, ASCC2, ASCL5, ASH1L, ASPH, ASPSCR1, ASXL1, ATAT1, ATF6B, ATG16L2, ATOH8, ATP1A3, ATP4A, ATP6V1G2, ATP8B2, ATPAF1, ATRAID, AUTS2, AXL, B2M, B3GNT8, B9D2, BABAM2, BAG6, BAIAP2, BAP1, BAX, BBOX1, BCAT2, BCKDHA, BCL2L1, BCL2L11, BCL2L12, BDNF, BEST3, BGLAP, BHLHA9, BICRAL, BLOC1S6, BLVRB, BMI1, BMPR2, BPIFA1, BPIFA2, BPIFA3, BPIFB1, BPIFB2, BPIFB3, BPIFB4, BPIFB6, BSDC1, BSPH1, BTBD9, BUB1, BZW2, C15orf62, C19orf47, C19orf73, C1QL3, C1QTNF5, C1orf105, C1orf167, C1orf21, C1orf94, C2, C20orf203, C2CD2L, C2orf68, C4A, C4B, C6orf136, C6orf15, C6orf47, CA11, CA12, CA8, CABP5, CABP7, CACNA1D, CACNA1S, CACNB1, CACNB2, CAD, CAMSAP2, CAPG, CAPN11, CAPN3, CAPNS1, CARD8, CARF, CASC3, CASTOR1, CASTOR2, CASZ1, CBL, CBX3, CCDC12, CCDC121, CCDC137, CCDC157, CCDC158, CCDC177, CCDC28B, CCDC32, CCDC33, CCDC34, CCDC57, CCDC68, CCDC97, CCHCR1, CCL20, CCL24, CCL26, CCM2L, CCNG2, CCNI, CCNI2, CCNP, CCR1, CCR2, CCR3, CCR5, CCR9, CCRL2, CCT2, CD22, CD276, CD28, CD37, CD7, CD79A, CDC42SE2, CDC5L, CDC6, CDK12, CDK15, CDKL2, CDSN, CEACAM21, CEACAM3, CEACAM4, CEACAM5, CEACAM6, CEACAM7, CENPA, CENPK, CEP135, CEP55, CFAP141, CFB, CGB1, CGB2, CGB5, CGB7, CGB8, CGREF1, CHAC1, CHD7, CHMP3, CHMP6, CHMP7, CHN2, CHP1, CHRNB2, CIAO2A, CIB4, CIC, CIMAP1C, CIMIP2C, CIROZ, CISD3, CKS1B, CLCN6, CLDN11, CLIC1, CLIP3, CLK2, CLK3, CLOCK, CLPB, CLSTN1, CLUH, CLVS1, CMPK1, CNFN, CNOT2, CNPY3, COL4A3, COL4A4, COLGALT2, COMMD3, COMMD4, COMMD7, COMTD1, COQ8B, CORT, COX4I2, COX5A, COX6B1, COX7A1, COXFA4L3, CPEB3, CPLX3, CPM, CPS1, CPSF6, CPT1C, CPVL, CRACD, CREB5, CRHR2, CRIP3, CRIPTO, CRK, CRPPA, CRX, CSF2, CSF3, CSK, CSMD2, CSNK1D, CSNK1G1, CSNK2A3, CSNK2B, CSPG4, CSPG5, CSRP1, CTDSPL2, CTLA4, CTNNBIP1, CTR9, CUBN, CUL7, CUL9, CWC25, CWC27, CXCL10, CXCL11, CXCL13, CXCL9, CXCR6, CYBC1, CYP11A1, CYP1A1, CYP1A2, CYP20A1, CYP21A2, CYP26A1, CYP26C1, CYP2A13, CYP2A6, CYP2A7, CYP2B6, CYP2F1, CYP2S1, CYP4A11, CYP4A22, CYP4B1, CYP4X1, CYP4Z1, CYTH2, DAAM2, DAP3, DAPK2, DAW1, DBP, DCAF1, DCAF5, DCDC2B, DCP1A, DCST1, DCST2, DCXR, DDAH2, DDR1, DDX39B, DDX59, DEDD2, DEFB108B, DEFB118, DEFB119, DEFB121, DEFB123, DEFB124, DENND5A, DFFA, DHCR7, DHDH, DHX16, DHX30, DISP3, DKKL1, DLK2, DLL4, DMAC2, DMBX1, DMKN, DMRTC2, DNAH1, DNAH6, DNAH8, DNAJC1, DNAJC17, DNAJC5G, DNM3, DNMT3B, DNPH1, DPAGT1, DPH1, DPM3, DPYSL5, DRAXIN, DRC1, DRC12, DRC5, DRG1, DTX2, DUOX1, DUOX2, DUOXA1, DUOXA2, DUS1L, DUSP15, DUSP18, DUSP29, DUSP7, DXO, DYNAP, EBLN1, EDC3, EDEM3, EDNRA, EFCAB14, EFCAB8, EFNA1, EFNA3, EFNA4, EGFL8, EGLN2, EHD2, EHD4, EHMT2, EIF2B4, EIF3I, EIF3J, EIF4G2, EIF5A2, ELF3, ELMOD3, ELP6, ELSPBP1, EMILIN1, EMP3, ENDOV, ENTPD4, ENTREP3, EPOP, ERBB2, ERBIN, ERF, ERH, ERICH4, ESM1, ETFA, ETV2, EVX1, EWSR1, EXD1, EXD2, EXOC1, EXOC6, EXOSC10, EXOSC5, FAAP100, FABP12, FABP4, FABP5, FABP9, FAM117B, FAM167B, FAM187B, FAM219B, FAM229A, FAM47E, FAM47E-STBD1, FASN, FBLN7, FBXL20, FBXL22, FBXO2, FBXO22, FBXO44, FBXO47, FBXO6, FCGRT, FDPS, FFAR1, FFAR2, FFAR3, FFAR4, FGF21, FIBIN, FKBP14, FKBPL, FLAD1, FLOT1, FLT3LG, FMO1, FMO2, FMO3, FMO4, FNDC4, FNDC5, FNIP1, FOLR1, FOLR2, FOLR3, FOSL2, FOXD2, FOXE3, FOXK2, FOXS1, FRA10AC1, FRS2, FSCN2, FST, FTL, FUT1, FUT2, FUZ, FXYD1, FXYD3, FXYD5, FXYD7, FYCO1, FZD7, G3BP2, GAL3ST1, GALNT16, GALNT17, GANC, GAPDHS, GARRE1, GAS2L1, GATM, GBA1, GCGR, GCHFR, GCKR, GDF9, GEMIN4, GFY, GGCT, GGCX, GJD3, GLO1, GLOD4, GLP1R, GLT8D1, GLYCTK, GNL1, GNL3, GNLY, GNMT, GOLGA6A, GOLGA6C, GOLGA6D, GOLM2, GON4L, GORAB, GPANK1, GPI, GPN1, GPR160, GPR179, GPR25, GPR37L1, GPR42, GPR62, GPS1, GPSM3, GRAMD1A, GRB7, GRIK4, GRIK5, GRIN2D, GRM2, GRWD1, GSDMA, GSDMB, GSK3A, GTF2H4, GTF3C2, GTPBP2, GYS1, GZMK, H2AX, HACD1, HAMP, HAUS2, HAUS5, HAX1, HCK, HCN3, HCST, HDAC1, HDAC9, HERC1, HEXD, HEY1, HGS, HHEX, HIBADH, HIC1, HINFP, HIP1, HIPK4, HLA-B, HLA-C, HLA-E, HM13, HMCN1, HMGB4, HNRNPA2B1, HNRNPUL1, HOPX, HORMAD2, HOXA1, HOXA10, HOXA11, HOXA13, HOXA2, HOXA3, HOXA4, HOXA5, HOXA6, HOXA7, HOXA9, HPCA, HPN, HRC, HSD17B14, HSP90AB1, HSPA1A, HSPA1B, HSPA1L, HSPA4, HSPB1, HSPB3, HSPB6, HTR1A, ICA1L, ICOS, ID1, IDE, IER3, IFT172, IGFLR1, IGFN1, IKZF3, IL13, IL18BP, IL3, IL4, IL5, IL6R, IMMT, IMP3, INAVA, INMT, INO80, INPP5J, INPP5K, INPPL1, INSYN1, IPO7, IPO9, IQCC, IQCF1, IQCF2, IQCF3, IQCF5, IQCF6, IRAG1, IRF1, IRF3, IRS1, ISL2, ISLR, ISLR2, ITGA2, ITIH1, ITIH3, ITIH4, ITPKA, ITPKC, IVNS1ABP, IZUMO1, JAZF1, JMJD7, KANSL1L, KASH5, KCMF1, KCNA7, KCNJ14, KCNK16, KCNK17, KCNK3, KCNK5, KCNMB4, KCNN3, KDELR1, KDM3A, KDR, KHDC4, KHK, KIF11, KIF14, KIF18A, KIF1B, KIF21B, KIF3A, KIF3B, KIF6, KIF9, KIRREL2, KIT, KLC4, KLHDC3, KLHL18, KMT2B, KNCN, KNL1, KRTAP5-10, KRTAP5-11, KRTAP5-7, KRTAP5-8, KRTAP5-9, KRTCAP2, KRTCAP3, KRTDAP, LACTB, LAD1, LAMTOR1, LAMTOR2, LANCL1, LASP1, LASP1NB, LCK, LEAP2, LENEP, LGI1, LGI4, LGR4, LHB, LIF, LIG1, LIMK2, LIN37, LIN7B, LIN7C, LMAN1L, LMNA, LMOD1, LMTK1, LMTK3, LOXL1, LOXL2, LRATD2, LRFN3, LRMDA, LRRC10, LRRC2, LRRC31, LRRC34, LRRC3C, LRRC45, LRRC57, LRRC72, LRRC73, LRRIQ4, LRTOMT, LSM14A, LSM2, LSR, LST1, LTA, LTAP1, LTB, LTBP4, LTF, LTK, LY6G5B, LY6G5C, LY6G6C, LY6G6D, LY6G6F, LYPD4, LYVE1, LYZ, LZIC, LZTFL1, MAD2L1BP, MAD2L2, MAFG, MAG, MALL, MAMSTR, MAN2C1, MAPKBP1, MAPRE1, MAPRE3, MARCHF5, MARCKSL1, MASP2, MAT2A, MCAM, MCCD1, MCRIP1, MDC1, MDH2, MDM2, MEA1, MECOM, MED1, MED24, MED25, MEGF8, MERTK, METTL13, METTL15, METTL16, MEX3A, MFF, MFRP, MGA, MIA, MICA, MICB, MIEN1, MINDY3, MINDY4, MKNK1, MLLT10, MLLT6, MNT, MOB3C, MOCS1, MOCS2, MORC2, MPI, MPIG6B, MPV17, MRC1, MRM3, MROH9, MRPL12, MRPL14, MRPL2, MRPL33, MRPL35, MRPL45, MRPS18A, MRPS18B, MRPS28, MSH5, MSL1, MSTO1, MTFP1, MTHFR, MTLN, MTMR3, MTOR, MTSS1, MTURN, MTX1, MUC1, MUC15, MUC21, MUC22, MUCL3, MUSTN1, MYADML2, MYL1, MYL3, MYLK2, MYNN, MYO1C, MYOC, MYOF, MYRFL, NAAA, NADSYN1, NARF, NAV1, NBEAL1, NBEAL2, NCR3, NDUFAF1, NDUFAF8, NDUFB9, NDUFS4, NEBL, NECTIN1, NEFH, NEFL, NEFM, NEIL1, NEK4, NELFE, NEU1, NEUROD2, NF2, NFE2L3, NFKBID, NFKBIE, NFKBIL1, NHERF4, NHSL3, NIBAN1, NIPSNAP1, NISCH, NKX2-6, NKX3-1, NLN, NLRX1, NMNAT1, NMU, NOD1, NOL4L, NOP53, NOP58, NOSIP, NOTCH4, NOTUM, NPB, NPHP1, NPHS1, NPLOC4, NPTN, NPTX1, NR1D1, NR3C2, NR5A2, NRBP1, NRG4, NRM, NSMCE2, NT5DC2, NTF4, NTN5, NUCB1, NUMA1, NUMBL, NUP107, NUP210L, NUP54, NUSAP1, NXN, OAF, ODAD1, ODAPH, OGFOD3, OIP5, ORMDL3, OSBP2, OSM, OST4, OTOF, OVCA2, OVOL3, OXLD1, P4HA2, P4HB, PAFAH1B1, PAFAH1B3, PAG1, PAICS, PAQR6, PARP3, PATL2, PATZ1, PBRM1, PBX2, PBXIP1, PCBP4, PCGF2, PCLAF, PCYT2, PDCD2L, PDCL2, PDE2A, PDE6C, PDE6G, PDLIM4, PDRG1, PDZK1IP1, PEBP4, PES1, PEX14, PEX39, PEX6, PGAP3, PGD, PHC2, PHC3, PHF7, PHLDA3, PHOX2A, PIGC, PIH1D1, PIK3CD, PIK3IP1, PIP4K2A, PIP4K2B, PITPNA, PKLR, PKP1, PLA2G3, PLA2G4B, PLA2G4C, PLA2G4D, PLA2G4E, PLA2G4F, PLAGL2, PLB1, PLCE1, PLD3, PLEKHA4, PLEKHA8, PLEKHD1, PLXDC1, PMF1, PML, PMP2, PMVK, PNMT, POC1A, POFUT1, POLH, POLR1A, POLR1C, POLR1H, POLR2I, POM121C, POMZP3, POR, POU2F2, POU2F3, POU5F1, POU5F1B, PPAT, PPCDC, PPEF2, PPFIA3, PPIB, PPM1G, PPM1M, PPP1R10, PPP1R11, PPP1R14D, PPP1R15A, PPP1R18, PPP1R1B, PPP1R27, PPP2R5D, PPT2, PPWD1, PREB, PRKCD, PRKCI, PRMT1, PRMT2IP, PRMT9, PRODH2, PROSER3, PRPF8, PRPS1L1, PRR12, PRR15, PRR19, PRR3, PRR30, PRRC2A, PRRC2C, PRRG2, PRRT1, PRRX1, PRSS50, PRX, PSENEN, PSG1, PSMB3, PSMD3, PSORS1C1, PSORS1C2, PTCD3, PTCRA, PTER, PTH1R, PTH2, PTK7, PTPN23, PTPN9, PTPRB, PVALEF, PYCR1, PYGO2, R3HCC1, RAB25, RAB27B, RAB2A, RAB3IP, RAB4B, RAB8B, RABAC1, RAC3, RAD50, RAD51, RAD51B, RAD54L2, RAP1B, RAP1GAP2, RAPGEF6, RAPGEFL1, RAPH1, RARA, RASIP1, RASL10A, RBBP4, RBKS, RBM42, RBP4, RBP7, RCHY1, RCN3, RDH11, RDH12, REEP1, REM1, RETSAT, RFNG, RFPL1, RFT1, RGL1, RGPD6, RGS7BP, RHBDD1, RHBDD2, RHBDD3, RHOBTB2, RHOV, RILP, RIT1, RMDN3, RNF103, RNF121, RNF139, RNF141, RNF180, RNF181, RNF185, RNF19B, RNF2, RNF215, RNF26, RNF39, RNF5, RNPEP, RPA1, RPAP1, RPE, RPL13A, RPL18, RPL19, RPL22L1, RPL23, RPL29, RPL7L1, RPP21, RPP25, RPS11, RPS19, RPS27L, RPTOR, RPUSD2, RRAS, RRP36, RRP9, RSPH9, RSU1, RTF1, RTN4RL1, RTP3, RUSC1, RUVBL2, RXFP4, S100PBP, SACK1E, SAMD7, SAMD8, SAPCD1, SAYSD1, SBF2, SBSN, SCAF1, SCAMP2, SCAMP3, SCAMP5, SCAP, SCARB2, SCARF1, SCGB2B2, SCN1B, SCRN1, SDAD1, SDHAF1, SEC14L2, SEC14L3, SEC14L4, SEC14L6, SEC62, SECTM1, SELENOI, SELENOW, SEMA3G, SEMA4A, SEMA7A, SERPINF1, SERPINF2, SERTAD1, SERTAD3, SETD2, SF3A1, SFMBT1, SFTA2, SFTPB, SGSM2, SGTB, SH2D6, SHANK2, SHC1, SHE, SHF, SHISA4, SHISAL2B, SHKBP1, SHROOM1, SHROOM3, SIN3A, SIRT7, SKAP2, SKIC2, SKIDA1, SKIL, SLC10A1, SLC16A3, SLC17A7, SLC19A3, SLC22A4, SLC22A5, SLC22A7, SLC25A10, SLC25A37, SLC25A44, SLC28A2, SLC29A1, SLC2A2, SLC30A3, SLC30A4, SLC35B2, SLC35E3, SLC35E4, SLC35F6, SLC35G1, SLC38A10, SLC39A12, SLC39A9, SLC43A2, SLC44A4, SLC4A1AP, SLC50A1, SLC5A12, SLC5A6, SLC5A9, SLC6A16, SLC6A20, SLC7A14, SMARCC1, SMG6, SMOC1, SMTN, SMYD4, SNAP23, SNRNP70, SNRPA, SNUPN, SNX1, SNX10, SNX13, SNX17, SNX18, SNX22, SNX33, SOCS7, SORD, SOSTDC1, SOWAHA, SOWAHB, SPACA4, SPAG6, SPATA31H1, SPATA6, SPATS1, SPCS1, SPDYE9, SPG11, SPHK2, SPINT1, SPMAP1, SPMAP2L, SPTBN4, SPTBN5, SQLE, SQOR, SRCIN1, SRD5A3, SREK1IP1, SRF, SRM, SRP72, SRR, SRRM3, SRSF5, SSC4D, SSR2, ST3GAL5, ST8SIA6, STAB1, STAC2, STAM, STARD10, STARD3, STARD9, STC1, STIL, STIMATE, STMN2, STOML1, STRA6, STYXL1, SUCLG1, SUCO, SULT2A1, SULT2B1, SUMO1, SUN5, SUPT7L, SUSD6, SWAP70, SWT1, SYNC, SYNE4, SYNGR4, SYT11, TAL1, TARDBP, TATDN1, TAX1BP1, TBC1D10A, TBC1D21, TBCB, TBCEL, TCAP, TCF19, TCF23, TCF4, TCF7L1, TCN2, TDRD10, TEAD2, TECTA, TEPSIN, TERB2, TEX19, TEX264, TEX38, TGFB1, TGOLN2, THAP6, THAP8, THBS3, THOC5, THRA, THY1, TIMM17A, TIMM22, TJAP1, TKT, TLCD2, TLCD3A, TLCD5, TLR9, TM4SF20, TM9SF4, TMEM120A, TMEM143, TMEM145, TMEM147, TMEM150A, TMEM151B, TMEM165, TMEM184C, TMEM214, TMEM234, TMEM236, TMEM266, TMEM41B, TMEM54, TMEM63B, TMEM65, TMEM87A, TMEM87B, TMEM9, TMEM91, TMIE, TMSB10, TNF, TNFRSF10A, TNFRSF10B, TNFRSF10C, TNFRSF10D, TNNC1, TNNI1, TNNT2, TNXB, TPD52, TPM1, TPM3, TPRX1, TPRX2, TPX2, TRABD2A, TRABD2B, TRAPPC13, TRARG1, TRDMT1, TRIB1, TRIL, TRIM10, TRIM15, TRIM23, TRIM26, TRIM29, TRIM31, TRIM39, TRIM40, TRIM46, TRIM54, TRIM62, TRIM69, TRIM73, TRIP4, TRMT1L, TRPM4, TSEN15, TSKS, TSLIG1, TSPAN10, TSPAN13, TSR1, TSSK3, TTBK1, TTC9B, TTLL9, TUBB, TUG1, TULP2, TWF2, TXNL1, TYRO3, TYROBP, TYW2, U2AF1L4, UBA2, UBAP2L, UBE2Q1, UBE2Q2, UBE4B, UBIAD1, UBL7, UBQLN4, UCN, ULK3, UNC80, UPK1A, UPK3B, UQCC5, UQCR10, UQCRQ, USF2, USO1, USP2, USP3, USP39, UTS2R, VAMP4, VAMP5, VAMP8, VARS1, VARS2, VDAC2, VEGFA, VIM, VPS18, VPS39, VPS53, VWA7, WASHC5, WDR12, WDR62, WDR7, WDR81, WDR82, WEE1, WHR1, WIPF2, WIPF3, WTIP, XCR1, XKR7, XPO5, YARS1, YEATS4, YIPF3, YWHAE, YWHAG, YY1AP1, ZBED5, ZBTB10, ZBTB12, ZBTB32, ZBTB7B, ZBTB8A, ZBTB8B, ZCCHC10, ZFP36L1, ZFYVE19, ZFYVE26, ZMAT5, ZNF106, ZNF114, ZNF143, ZNF181, ZNF281, ZNF30, ZNF302, ZNF318, ZNF362, ZNF503, ZNF512, ZNF513, ZNF526, ZNF572, ZNF574, ZNF599, ZNF609, ZNF704, ZNF792, ZNRF2, ZP3, ZPBP2, ZSCAN20, ZSWIM9

Column: 41467_2019_11576_MOESM6_ESM.xlsx-Tabelle1-Unnamed_5
Caption: the influence of the UKBB, the largest study in the discovery sample (n = **4**)  Supplementary Data 4
Genes (52): ABI2, ACOXL, AHR, ARL15, AUTS2, CACNA1S, CASZ1, CCHCR1, CHD7, COL4A4, COMMD4, CPS1, CUBN, CWC27, CYP1A1, CYP26A1, DNAJC1, DPEP1, EDEM3, FBXL20, FOXD2, FRS2, GATM, HNRNPUL1, HPN, ICA1L, KCNK5, LRMDA, MYL3, NR3C2, NUMA1, OAF, PRKCI, PRRC2C, RASIP1, SBF2, SHROOM3, SLC22A4, SNX17, ST8SIA6, STAB1, STC1, TCF4, TM9SF4, TRIB1, TRIM46, TSPAN9, TYRO3, USP3, WIPF3, ZBTB10, ZFP36L1
